Paper: PMC5732516
Source: Rummagene, which extracts columns of genes from supplementary tables. Genes are given as human symbols even where the study used another organism, and not in the table's order.

Column: 12974_2017_Article_1028.nxml--Gene
Caption: disease control (patients suffering from neurological diseases, except neuroinflammatory and neurodegenerative diseases; NALS-CSF) (Table **2**)  List of the primers and hydrolysis probes used in the studyArginaseCOX-2GDNFIFN-γIL-10IL-6iNOSTNF-αVEGF
Genes (5): IL10, GDNF, VEGFA, PTGS2, IL6
